Paper: PMC8762183
Source: Rummagene, which extracts columns of genes from supplementary tables. Genes are given as human symbols even where the study used another organism, and not in the table's order.

Column: CN-19-1570.nxml--Unnamed_0
Genes (5): ASIC1, ASIC2, ASIC3, ASIC4, ASIC5
